Source: Rummagene, which extracts columns of genes from supplementary tables. Genes are given as human symbols even where the study used another organism, and not in the table's order.

Genes (20): CD163 CXCR2 FUT4 CD68 ENTPD1 ANPEP CD86 CXCR4 CD34 CD83 CD33 CD38 PTPRC CEACAM8 CD14 KDR CD80 CCR2 CXCR1 NT5E
Column: cells-09-00561.nxml--Human_Marker
Caption: used to identify MDSC populations can vary based on disease context (Table 1 and **Table 2**)  Markers used to identify MDSC populations and functions clinicallyCCR2CXCR4CD11bCD13CD14CD15CD16 (FcyR)CD33CD34CD38CD39CD45CD62L (L-selectin)CD66bCD68CD73CD80CD83CD86CD115 (M-CSFR)CD117 (cKIT)CD124 (IL-4 receptor α)CD163CXCR1CXCR2HLA-DRLinVEGFR

Paper: PMC7140518
